Paper: PMC8497338
Gene lists read by software from the paper's tables and supplementary files (Rummagene). Names were converted to human gene symbols, whatever the organism studied; row order is not kept.

Column: 705_2021_Article_5199.nxml--Abbreviation
Caption: the control (P < 0.05), indicating the reliability of the transcriptome sequencing data (Table **3**)  Verification by real-time RT-PCR for some differentially expressed genesPancreatitis-associated DHAV-1/controlGNMT-likeGCATCBSPHGDHSERCAPLCγTLR2TLR4TLR7IFNα
Genes (6): TLR4, GCAT, PHGDH, TLR7, TLR2, CBS
